Gene lists read by software from the paper's tables and supplementary files (Rummagene). Names were converted to human gene symbols, whatever the organism studied; row order is not kept.

Genes (822): TOP3A, LAMC2, ITIH2, CYP2F1, RXRB, POGZ, DNM3, RMDN2, MYBPC3, IPO5, MMRN1, THRB, SMPD2, CUTC, TLE4, SNRPN, UTP23, INPP5E, PTPMT1, MYH7, PMPCA, SOX10, HIP1, NCF4, STAMBPL1, CRMP1, POLR3G, SPTY2D1, MTNR1B, GORASP2, KMT2A, MAP2K5, PICK1, SGCD, HOXC9, SLC8A3, SMAD1, POLDIP3, H3C3, GAN, SLC9A3, TRIM39, PIK3CB, HACE1, PSME4, MMP3, MPST, ADRB1, CSNK1G3, HLA-DMB, CPNE1, PAX2, RGL4, TMEM150A, NXPH2, GSS, PDE3A, LAT, LRP1, SLCO1A2, CDK5, IL12RB2, ICOS, THADA, HSPA8, TMCC2, UBASH3B, CIB1, NNMT, CXCR1, TNIP1, PSMG1, LEF1, PRKAG2, RAB3IL1, GP1BA, SDF4, H2AC7, RARG, MTMR9, LPL, CCDC116, MSRA, H4C1, DDAH2, VPS41, GNA15, TNFRSF14, CYRIB, SIK3, TTLL12, YY1AP1, RXRG, FDFT1, ZNF384, KLC3, SMURF1, MAP3K2, IKZF3, KCNQ2, SREK1, GOT1, ELMO1, WNT10B, ICAM1, APCS, RNF10, FUT8, GFI1, TRIAP1, PPIE, NR1H3, MASP1, HDAC4, FCER1G, VARS1, LIPC, RING1, NDUFS2, GDF9, MEIS2, NUP153, QKI, SCGB2A1, RAP1GAP, TCIRG1, TNFSF11, SESN1, SH3GL2, PLXNB2, WIPF2, ATXN1, PLA2G2E, SOD2, MLANA, PLCD3, MAP3K13, KLRF1, SLC4A7, MLEC, PARP16, PHF1, GGT7, RBCK1, TMEM50A, LCAT, GNAI3, RFT1, MYB, SLBP, SGCG, RANBP9, NEURL2, HLA-A, RNF213, NT5C1A, EIF6, PSMD9, CYP2C19, SYNGAP1, ITLN2, RHPN2, VPS72, TSNAXIP1, SNX16, PPP4R2, PANK1, CFB, GABARAP, HLA-DQB2, MORN1, TNFSF14, ATP2B2, ZBTB16, LIN7B, FKBP2, LIN7C, NUP205, RPS26, NSF, POU5F1, CHRNA9, MOV10L1, ZBTB12, INTS10, GAPDH, MGST3, ELOB, LRP5, LEMD2, IRF7, TRIP12, SLTM, IGSF21, HPSE, NRXN2, IFT80, SIRAL1, LSM2, SLC39A7, TPST2, TENT4A, TES, MTHFD1L, NLRX1, HLA-DRB1, PRRC2A, SURF1, ATE1, GOLGB1, ICAM5, SMUG1, SFTPB, PFDN6, USP21, TRPC4AP, TNFRSF10B, GSTM5, TGFBRAP1, NIN, LDLR, RAD50, STK3, MMP9, FOXR1, SYT17, GTF2H4, USP49, KIFAP3, CXCL9, SEC23IP, NFKBIL1, RHOH, NSUN5, RASGRP2, RIOK3, DYNC1H1, MAP3K1, PPIL2, ITGAM, CR1, GDI2, PRKAR2B, RPL5, CPT1A, XPO5, RBBP5, NRBP1, GRIN2B, RERE, PKNOX1, FARP1, KCTD6, PANK2, IQGAP1, GFI1B, NF1, PROX1, LDLRAP1, RPL3, CD81, TMEM63B, ZP3, CD46, STAT6, DYNC2I2, RIN3, PCYOX1, EHMT2, SLC16A13, LBH, SCGB1D1, POU2AF1, LTB, GPLD1, USP34, PLA2G2A, FRAS1, PCSK7, TRMT112, HSPA12B, SALL4, COL4A1, KLHL20, KCTD13, TAX1BP1, SIDT2, SREBF1, SAA2, MAOA, SVEP1, MCPH1, NLGN2, PLEKHF2, RDH13, PTK6, WWOX, KIF22, KIFC1, NUP160, NEK4, POLR2H, SORBS1, KIF11, NFE2L1, PPP4R3B, NCF2, STX6, IQCE, HLA-DQA2, IL2RA, NNT, NECTIN2, CSMD1, TOMM40, VPS8, IFT54, CD9, EIF3C, PRR3, TRABD, HMGCR, GDA, CD274, RAE1, SURF2, MEF2C, TMCO4, SLC22A2, SARDH, EGR2, SNX17, VPS26A, PPP2R5E, PNLIP, CEP55, PCSK9, SSH2, VAMP5, PTGFRN, WDR36, ATP5MK, COL5A1, TMEM184B, PIK3CG, RYR2, PCIF1, PDE2A, SLK, SETD7, GRB7, INHBA, ZNF512B, KLK3, WNT4, DRG2, SLC25A16, HLA-G, FERMT3, MAEA, CLK3, PPAN, CRIPT, UMOD, NELL1, UBE4A, IWS1, DPEP2, NAALADL2, MECOM, HLA-DQA1, LMX1B, SP110, RYR3, TFEB, EGFL8, LPP, PAPOLA, MC1R, KNG1, TSFM, LIME1, RAB11FIP1, XPO7, PLTP, C4B, INS, HLA-C, RPS21, GSTM3, IQSEC1, NIT1, MXI1, IFI16, ERAP2, NUDCD1, MDH2, CCND3, RFXANK, MICA, PDZK1, SLAMF1, STARD13, NFS1, THBS3, TRIM24, LAMTOR5, HYOU1, BIN2, SHTN1, PDE4B, IL1R2, IL18R1, RHOD, FGF12, RNF5, HLA-DPA1, POLR2B, TMTC3, KIF3A, EDEM2, SAE1, PRRC1, GRM5, RER1, GSTM4, BTN2A2, HLA-DPB1, FLOT1, RELB, NOS1AP, VAV2, PVR, CETP, SLC67A1, MCM6, IFIT2, CBX6, WDR45B, IL7R, WDR46, BUD23, PACSIN2, RETSAT, CPSF7, RPS18, SFPQ, SPCS1, WRAP53, SEC16A, ARFGAP2, MAPT, ERCC2, PSMD10, STAR, IL12A, TNF, HLA-DRB5, NCAPH2, POLR1A, APOE, SKP1, F12, IRF4, CHTF18, LDHC, MYH9, EIF5A, EMC1, PIM3, PPARG, GSN, GM2A, PSRC1, NDUFS1, MET, FOXQ1, UGT1A5, PRDX2, HLA-DQB1, PZP, TCL1A, GLS2, FOXM1, ZBP1, HLA-DOA, DRC5, PYHIN1, PCSK5, TAP2, PKLR, DGKH, HOXB5, SIPA1L1, MRPL52, PSMA5, CYP2C9, GPSM3, PASK, PPT2, MAPK11, RTEL1, SDHA, SEMG1, HLA-DRA, H2AC4, IL23R, KSR2, NCR3, H2AC1, S100A16, DHRS2, HLA-DOB, RSPH14, NCOA6, CCNL2, LYRM4, IL2RB, JMJD1C, RHOA, SUPT3H, KPRP, FCGR3A, CDK6, NUB1, MAD1L1, PRKD2, MDC1, FIP1L1, SHE, PIGU, MTCH2, DRD2, SPRY2, SGSM2, PARD6B, TSHZ3, POLD2, FDPS, PSMB8, HERC2, HRAS, POLK, PALB2, CEPT1, SATB2, LTBR, CD19, DUT, UBAC1, EHD1, USHBP1, DUSP22, CD164, SUN1, RCL1, THRA, IRF8, PTTG1, KRTAP10-11, SH3GL3, VEGFA, CALHM4, PFKFB4, MIER1, UBE2L3, PRDX5, OPTN, VARS2, KIAA1217, PBX2, SLMAP, EPB41L2, PAPOLG, NLE1, NME7, MAP4K2, SGPP1, IGF2R, STXBP5, ST3GAL5, STK11, TOP2B, KCNJ12, RBM7, ZGPAT, CSNK2B, PRPF6, YTHDF1, P2RX4, PPP1R10, MACF1, PTGFR, MCFD2, SYVN1, ZKSCAN4, DTNB, MTAP, UGT2A3, DNAJC5, PTPRG, GAD1, UBR4, HMGA1, SLC25A11, RBFOX1, CCL21, CBLC, SS18L1, WHR1, TUBB, TCHP, NOP2, SULT1A2, ERGIC3, TNFRSF10C, RAB5B, NAA25, GZMB, MYH6, DHX9, MACROH2A1, DDX39B, SAFB2, H1-3, PLXNA2, GLI2, ZBTB46, PLCB1, RASA1, HDDC3, UIMC1, SIRT3, RAB17, PDLIM4, NOD2, RPS25, TF, RPS6KA4, GBA1, PDE7B, NUDT3, SKIC2, MED28, NLGN1, SLC25A20, KCTD5, DHX37, SCARB1, SNAPC4, CRELD2, LRP2, IPMK, ST7, TRPM8, STAU1, SLC22A1, PLCB2, MADD, GP6, LTA, CDH1, SCN5A, RARB, PADI4, DOT1L, SYMPK, CLIC1, LNX1, TOPBP1, DNAJB11, KIF21B, TMEM25, VPS52, MAN2B2, NADK, IL4, RAB3GAP1, TBX3, NCAPG, MRPL20, TAPBP, STX4, LIPG, FNDC3A, PAX7, MSH5, GPANK1, DUSP12, NFAT5, PBX1, HNF1A, POLA2, LIMS1, KAT7, RNF149, RBFOX2, LZTFL1, NUBP1, DCTN5, HSPA1A, GDAP1, NRG1, FCGR2A, CEP250, ZG16B, NELFA, KAT8, FOXO3, PDPK1, TRPT1, ZNF101, FUNDC1, MARK2, PFKFB2, ELMO2, MRPS18B, SCO2, ENTREP3, IREB2, HLA-F, PROCR, CNTN2, RAI1, FCGR2C, PDIA5, NR2E1, PDE4D, CTSK, HMG20A, PDE9A, NDUFS8, NDUFA13, KRR1, GGT1, DHX38, PBLD, CNOT9, TAB1, PECAM1, SOCS2, ZBTB38, MAPK8IP1, TLX1, KCTD20, OLIG3, UBE2D4, GAL, HLA-DMA, PSMA7, ZFP36L1, UGT1A7, TNPO3, SPTLC1, CRP, MFN2, PHF21A, QRICH1, ITGB1BP1, NT5M, SFRP4, POLH, NIPSNAP1, PKN2, RARA, SYNRG, LEPR, IL23A, MRPL21, ELMOD1, FAM91A1, PPP3R1, PANK4, PAK6, PICALM, PSMB9, VPS39, VAMP3, ITIH3, SMC4, TERT, CYTH2, MVK, BTN2A1, TBC1D4, NPLOC4, MYH7B, UGT1A4, FBXW2, ERAP1, PSMD13, SF3A1, KIAA1671, HOXC13, SIAE, NMD3, TRMT6, CIZ1, RPL13, USP44, TUFM, EDC4, INTS3, SDHB, HFE, TKT, STXBP1, STAM2, KPNA1, FGF3, VAMP8, POLR1H, PSMC6, RPS6KA2, PRAM1, PACSIN3, PHOSPHO1, TAP1, PPCDC, NELFE, EPHA4, IL13
Column: MGG3-8-e1456-s001.xlsx-Table_S4-Unnamed_5
Caption: internal control. The primer sequences used in the qRT‐PCR assay are listed in Table **S17**  Table S1‐S18  Click here for additional data file

Genes (664): TRIM26, PLA2G12A, NBL1, PROX1, AK3, PRAM1, PANK1, KIF22, RPS6KA2, CR1, PLXNA1, TUBB, VPS39, PPP1R10, PRKACB, PLCB3, NOTCH4, KMO, P4HA2, PITX1, PRDX5, TNFSF14, IL15RA, HLA-G, MX2, NAP1L4, ZNF384, TPD52L2, ITSN2, POU5F1, ATP5MK, TIMMDC1, TRAPPC4, PRKD2, PPP2CB, SLTM, RAB4B, PICALM, SDHC, SERGEF, WNT4, SNTB2, MTHFR, POLR2F, IGSF21, NECTIN2, MAFB, NT5M, NOS1AP, TLX1, SIAE, PSMD5, PYCARD, LIME1, DAXX, TFIP11, LMO4, LMAN2, NRBP1, WDR7, MXI1, H3C8, RPS26, POLR1A, SCN5A, WDR12, UIMC1, PLXNA2, PPAN, TSSC4, POLA2, IL4, PFKFB2, CPT1B, IL7R, ZMIZ1, PRKAG2, PCIF1, PPIL2, TFAP2A, LPL, NLRP3, PKMYT1, PDE4D, HOXC13, UBASH3A, SF3A1, RAB4A, NIPSNAP1, TUBB3, PSRC1, MACO1, RAB3IL1, ECE1, PSMD3, RPS18, NDFIP1, G6PC2, HRAS, CSK, SELP, MYSM1, MAPT, ZBTB38, ETV7, SYMPK, TUSC1, TFF1, RHPN2, SCFD2, ERGIC3, RNF41, NDUFS3, HMG20A, PFKL, S100A13, BUD23, PPARGC1B, HLA-C, PRPF6, SEPHS1, MAN2C1, FPGS, LOXL1, GTF3A, IGF2R, PLCE1, KIF11, STAT4, RAE1, GP1BA, TTYH3, LEF1, MBNL1, HLA-DRB1, SRGN, POLR2H, TNFRSF11B, PANK4, DDAH2, RGL2, WWOX, CYP2C9, MAPK12, FLYWCH1, HOXC9, NFIA, FERRY3, SYNRG, LEPROTL1, STX6, NTM, UTP23, TNPO3, FCER1A, EFEMP1, SYF2, TOPBP1, TFAM, SRCAP, TOMM20, STXBP5, HLA-DPB1, TNFSF11, UGT1A7, USP39, PDHX, P2RX4, INS, WTAP, SRP72, SHC1, RER1, ITPR1, MTCH2, SHE, RPL3, SLK, HLCS, RELB, SPIN1, SCARB1, CLU, SLBP, SGCG, PRDX2, MTAP, NME7, PPP3R1, SNX16, IPMK, PLA2G6, HPSE, DYNC1H1, LRP1, CD3E, PRRC2A, TNR, MMRN1, IL23R, SELE, STOM, MAP3K3, HLA-DMA, PCDH9, WDR6, HLA-DQA2, THAP1, F12, SRR, USP37, PYGO2, H3C1, HHEX, TAP1, ELMO2, FKBP6, BATF, PDE9A, CHST12, CFH, H1-3, REEP6, MMP14, NUP205, HCCS, ITIH1, RARB, KDM2B, NELFE, STX4, PCDH7, PIM3, WDR46, KLK2, RPL5, MAP4K2, MARK2, TFPI, MATN2, H3C2, NXF1, VEGFB, LRP2, PMEL, DYNC2I2, GLS2, LSP1, IRF4, CD9, TMEM216, EIF2B2, KAT7, SURF1, HOOK1, UGT1A5, MGST3, PSMD2, CFB, RXRG, TNF, TTC33, OGDH, PTPMT1, PKN2, UBE2Z, SH3GL2, PPP6R2, RHPN1, FCGR3B, THBS3, HLA-DMB, GPLD1, VAMP8, HSPA1A, PLTP, SOX8, TES, IL18RAP, IFT54, TAPBP, SEMA5B, KIAA1217, VPS52, IQCE, YDJC, ESRRG, MAP2K5, UBR4, FUNDC1, DUSP14, NXT2, OXA1L, PKNOX1, RYR3, KLHL20, RBM17, TRIP13, TAP2, DGKZ, SLC22A2, SMG5, MRPS30, TLE4, KCNH2, GAL, FCN2, USHBP1, GSTM4, SARDH, TAX1BP1, PDLIM7, MTOR, SKIC2, VPS11, RBM12, STAT5A, LTA, HSD17B6, PC, KLRF1, ZFAND3, SF1, NPC1, POLH, METTL1, YPEL5, PPCDC, IL1RAP, TOP2B, TF, UGT1A8, KIF18A, SPC25, CBX7, WHR1, NLGN1, POLR2A, PRL, LDLR, KIAA1671, PSMD10, RXRA, DDB1, GRIN2B, SIPA1L1, MCCC1, TNFAIP3, SPTLC1, HLA-DRA, PPOX, DLG2, H2AC7, MAF, ARFGAP1, SFMBT1, UBE2V2, RFC3, RAP1GAP, RTEL1, GNAI3, VARS1, FIGNL1, EHHADH, TRIM2, KLC3, PLPBP, ERAP2, TOMM40, RHBDD2, PEX10, PLEKHF2, SET, NLGN2, TYR, SNX17, RDH13, FHIT, PON1, SYNGAP1, CD48, EGFL8, YY1AP1, TACC3, PTTG1, SPIB, UBE4A, SCO2, DHRS2, STARD3, MALT1, MC4R, PNPT1, TCF7, FKBPL, NRXN2, S100A7, THRA, LSM2, PIK3R2, DRC5, GNAT2, PVR, SMUG1, SPRY4, SETD1A, TFEB, ZPR1, TUFM, SLC6A6, HSPG2, LNX2, SGCD, TBX3, ITGAM, PDLIM5, NMD3, RXRB, LTB, TCTN1, COL5A3, SLC27A3, VAMP5, CR2, PHRF1, USP44, GSS, MRPL21, ZC3H10, HLA-DOA, SLCO1A2, SMURF1, FOXP4, PLCB1, RERE, TIMP2, GSTM5, MIOX, HLA-DQA1, TOMM22, ZG16B, PHOSPHO1, ETS2, CCN5, MANBA, LPCAT1, WLS, LDHA, PPP1R37, PRPH, RYR2, UBE2C, POLL, RAB11A, TNFRSF14, PARP1, TCEA2, SEC16A, MASP1, PRKCZ, PPA2, PSMG1, NCF2, TTC3, FCGR3A, POLR3G, NCR3, NFKBIL1, GNL3, RIOK3, DTNB, EIF3B, IFIT3, RNF111, EHMT2, RPS25, PDE4B, PCYOX1, PIK3CG, EHD1, HLA-F, TCL1A, INTS12, PSMB9, NF2, IL18R1, HERC2, ZBTB4, NCAN, SORBS1, STK11, VPS37D, STK3, TRIP11, HLA-DPA1, HLA-DOB, PCSK9, BTN2A2, KITLG, TOMM40L, GFI1B, IL2RA, MRPL20, PLA2G2A, MMP3, NT5C1A, SGPP1, GRIK2, DDX39B, LAP3, LIN7B, MDC1, GMPR, RAB14, MTHFD1, LIPC, H2BC1, TRIM38, PTPN9, RANBP9, SSTR5, MAVS, PSMB8, CXCR2, MLANA, PBX2, ZGPAT, SMPD2, RBFOX1, PLA2G5, USP4, VPS72, MYO1A, GORASP2, PAX2, LACC1, OPA3, HLA-DQB1, LPP, LYPLA2, MOG, KCNJ2, STMN1, NRG1, ISLR, PKLR, NUTF2, ICAM4, PACSIN3, FERMT3, MYB, TRPC4AP, MINPP1, SURF2, NXPH2, THOC5, KCTD13, TCP1, NFE2L2, CETP, SPINT2, KCTD17, NPL, MEIS1, RBBP5, IMPA2, UBE2L3, FAM13A, IKZF3, PRKCD, C5, MPDU1, ST3GAL4, QKI, SCGB2A1, PNLIP, NCAM2, NFS1, HK3, USP49, HMBS, GTF2H4, PASK, SUPV3L1, PPT2, STAM2, ZNF512B, SLC39A7, RAI1, PHF19, NEGR1, PRSS50, POU2F1, CLEC12A, LYST, CCR10, CD19, SYVN1, RPS10, UBAP2L, IRF7, IL12B, OXCT2, ELOB, IL12RB2, TBC1D15, ENTPD7, SMC4, H2BC5, GET1, KNG1, SOX10, PSMA7, CKM, TAF1B, FOXK2, PRXL2B, ICAM1, TPPP, GM2A, TAB1, PPP1R11, SLC4A7, STXBP1, SIDT2, LAT, FLOT1, HORMAD2, COL4A2, TGOLN2, COL4A1, LDLRAP1, RAB3A, NEU1, TNIP1, RCC2, PDGFB, KIDINS220, CDH3, STX17, CEACAM21, LIMS1, HELQ, RPL21, KCNA2, SPTBN1, ST3GAL5, HERC1, HLA-DRB5, FOXO1, SDHB, SLC1A1, RBM39, GSN, SLC38A10, SCGN, RBM22, THADA, CUBN, NR5A2, OLIG3, EHBP1, GSTM3, DYNLT1
Column: MGG3-8-e1456-s001.xlsx-Table_S4-Unnamed_6
Caption: internal control. The primer sequences used in the qRT‐PCR assay are listed in Table **S17**  Table S1‐S18  Click here for additional data file

Genes (521): COL4A1, GHR, TMEM216, TIMM23, MEN1, TGFA, NBPF3, HLA-DQA1, PPP2R1B, RAC2, SHISA5, ALDH5A1, POLR2H, ORMDL3, USHBP1, SH3GL3, PDE9A, PKP3, IKZF3, PSMB9, ESYT1, ZFAND3, UNC45A, TRIM15, PM20D1, PPT2, TRPS1, PPAN, DDX39B, TMED9, H4C1, HLA-DMA, MC4R, STX6, RAB11A, RPN2, SCN5A, UBAC1, TNFRSF13B, PANK4, MDH2, POLR2B, NELFE, SNRPN, EHD1, TRIM39, NAMPT, SCAMP3, UIMC1, SCAMP2, ZBTB16, TRIP10, GTPBP2, EGFL7, DTNBP1, SBF1, MACF1, TRPC4AP, NOD2, TGFBR3, OTUB1, WDR46, IRF8, PLCD3, BUD23, ZC3H7A, SIK2, LRIG1, STARD13, PPP6R3, PTPN2, SNX16, PKNOX1, USP37, RBFOX2, RORA, LIMS1, PDS5B, MTOR, POLR1C, SRPRB, WHR1, UGT1A9, MKLN1, SYMPK, RAE1, ATP5MK, KIAA1217, SNTB1, PDE6D, BCL11A, TRNT1, GNB1, RPL3, SEC23IP, RAI14, FBXW2, CCDC183, KCNIP4, TXN2, SHROOM3, RPS25, LAP3, STK11, PACSIN3, PLA2G2A, SURF4, PICALM, GSTM3, PPCDC, TBX3, RAB11FIP1, LNX1, STXBP6, TSPO, SIRT3, PTTG1, SCARB1, SNF8, HLA-G, PCDH7, KIFC1, NFE2L1, RPS26, NFE2, ZNF281, SHE, CCND2, RTEL1, MEF2C, PSMA5, PCBD1, DLG2, PLCE1, DLG4, PRPH, MPDU1, INSR, SIRAL1, OLIG3, PLA2G6, SOCS6, FOXE1, RARB, TOP2B, HLA-DRB1, PIK3CG, MYB, ZC3H10, PPARG, RALGDS, HLA-DQA2, ZNF644, PDGFRA, ZFP64, HLA-C, STAT2, TMCC2, SMPD2, PSMD10, CXCR4, RELB, TLX1, MTX1, GABARAPL1, IL2RB, SARDH, KNG1, HLA-DRB5, TNIK, TYK2, RBPJ, NFS1, PHRF1, YWHAB, OAZ3, HACE1, SPG7, PRKCD, GAL, GET1, RASGRP2, PASK, ITIH2, PDIA5, SLC4A7, TTC33, MPZL1, MIER1, SIDT2, MDC1, RNF213, SPIB, TRAF3, PCDH9, PKN2, IRF5, ZNF195, VDAC1, UBE4A, GGT7, FUT8, IFT54, TNFRSF11B, PROCR, TACC2, HLA-DPA1, PLA2G12A, NFE2L2, SDHB, KIF21B, POLR1H, RBM12, RABGAP1L, PANK2, COX5A, PRKCZ, PRRC2A, OXA1L, NCAM1, PROX1, MASP1, PPIL2, MTCH2, NSG2, SOD2, ITSN2, VPS72, ZNF335, ZNF365, SFXN3, FASTK, FCGR3B, MLANA, HMBS, S100A14, RPS6KA4, SALL4, CD81, IFI16, TIGD7, SNTB2, POLR1A, RIDA, GPSM3, RNH1, RXRG, SULT1A1, NAB2, GCSH, MTAP, CEP43, PMPCA, HSPA8, LAT, SFTPB, MADD, WDR1, NFKBIL1, SETD1A, SKIC2, VARS1, STAT4, WDR6, MOV10L1, RPS18, CDCA7L, RGS14, MAPK11, PLXNA1, NFKBIE, KCNE1, RGL2, PPARGC1B, NSF, PANK1, POU2F1, TAP2, SHTN1, HK3, NFASC, GORASP2, IL2RA, TMEM102, TNIP1, PSMB8, ZNF746, NT5C1A, RASA1, NFIA, NR1I2, LRP1, SH3GL2, TRIB1, MTHFD1L, SYNRG, HLA-DOA, RER1, HLA-DPB1, HLA-DRA, NRXN2, TRIT1, IL23R, PDE3A, EHMT2, HLA-DMB, PSMD5, PSMD3, PYGO2, SPTLC1, TRIB3, GSTM4, POLA2, H3C4, FXR2, SELP, CR2, MICA, HYOU1, VAMP8, PSMG1, TBC1D4, LMO4, TUBB, LRP2, HSD3B7, NMNAT2, MRAS, NR2E1, TNS1, MCAM, RASD1, DNAJC5, LTF, SLBP, MIOX, PTPN22, POLN, PLXNB2, USP34, SNCA, PLCB3, TAP1, PLEKHF2, PYHIN1, PTGFR, HTATSF1, SELL, PABPC4, POLR3G, GPSM1, NOS1AP, COL4A2, RBM25, MMP9, UMOD, NNT, ZGPAT, PTPRG, TRIM26, TP53BP1, HABP2, PHF1, SMC4, UQCC1, USP49, SLC22A2, KLC3, DCAF12, LARP6, NAALADL2, STAT6, CRP, PDXDC1, WLS, CFB, ZFP36L1, IPMK, WNT4, IRF4, GCOM1, PDE2A, LPL, GSTM5, HOXD4, DGKZ, HOXC9, FANCA, RUVBL1, VPS37C, TNFRSF14, MLEC, RXRB, PDGFB, IL23A, THBS3, RYR2, PARP9, ERCC2, SORL1, LIPC, ZDHHC11, PDE4B, LYRM4, PTPMT1, TNFSF11, TOMM40, IGF2BP1, PRKCE, RPL21, IMPDH2, MYLIP, ERCC4, SET, TNPO2, KIAA2013, KLK3, RAPSN, TF, TNF, NCF4, HCLS1, ADGRL1, SURF2, TAPBP, RPS21, PRDX5, GPLD1, SLAMF1, IL1RAP, MCM6, ITIH1, POLR2M, POU5F1, PIGU, RALB, SDC4, SLC39A7, UGT1A7, RAB3IL1, GRIN2B, PHOSPHO1, NR1H3, TST, UGT1A8, ITGAM, TFF1, P4HA2, TRIM38, PRKAR2B, PARP16, OXCT2, LDHC, ICAM4, LEPR, HLA-DQB1, NOS2, TYR, MVK, GLS2, STXBP5, SPCS1, ENTPD7, SYNGAP1, IL18RAP, RAB11B, GP1BA, GDF9, TSHR, IL7R, MAPKAPK2, P2RX4, SIPA1L1, USP39, IFIT2, SLC33A1, KPRP, IFT27, ST7, PHF19, PLTP, PPP4R2, RBM22, MMRN1, CMTM5, SF3A1, TNFAIP3, GPM6A, SDHC, MRPL43, PARD3, PDHX, TARS1, MX2, USP48, ERAP1, NECTIN2, PPP1R11, DYNC2I2, SFRP4, STX4, PNLIP, STARD3, LIME1, NCR3, MAP2K5, RAB4B, SCGB1D1, MGST3, RUFY2, CR1, SGPP1, LRPPRC, SURF1, RFT1, CCL22, CFH, PDE4D, TUFM, PBX2, SLC25A20
Column: MGG3-8-e1456-s001.xlsx-Table_S4-Unnamed_7
Caption: internal control. The primer sequences used in the qRT‐PCR assay are listed in Table **S17**  Table S1‐S18  Click here for additional data file

Genes (427): MMRN1, SYF2, NRCAM, RPS6KA4, TOPBP1, TFAM, HLA-F, NOS2, DENND4A, ICAM1, PLXNB2, LPCAT1, SPRY2, RNH1, POLR2B, HLA-C, NCAPD2, NRBF2, SF3A1, UGT1A8, RBCK1, R3HDM2, PRRC2A, PPOX, SURF4, VARS2, RNF5, IGSF21, MAPK8IP1, SHB, POR, IL2RA, NNMT, SLBP, RGL4, ZBTB12, WNT4, SCGB2A1, TUBB3, OSBPL5, ST3GAL5, IL2RB, OLIG3, RAB4B, SPCS1, SIK2, PANK2, HLA-DQA1, GZMB, POLR1D, SKIC2, SULT1A2, TAP2, LGALS1, PLXNA1, HLA-DRA, DLG2, MTCH2, TBX3, TACC3, DOT1L, MAP4K2, RIC8A, PDXDC1, NCF2, GTF2H4, GM2A, MAT2A, TOM1L1, HIF1AN, PPT2, PPP1R3B, CFB, PRF1, TSHZ3, STOM, RAPSN, SEPHS1, HLA-DQB1, TLE4, CR2, THTPA, RBBP5, GCOM1, SEC16A, USP49, PLCE1, RAB11A, THAP1, TERT, GNA12, YPEL5, GP1BA, KPNA1, PRKN, MEF2C, SH3GL3, UQCC1, RBM39, TSHR, IGSF3, TTC33, SAE1, ST6GALNAC3, TAB1, TCTN1, IFIT3, BAK1, PTPN22, PDE9A, PROCR, RXRA, GSTM4, GFI1, ZC3HAV1, PSMB9, NOP2, TNFAIP3, SPATS2L, GNL1, PPIL2, PDE4B, UBE2C, RBBP8, RAB5B, SNRPD3, ORMDL3, TRIM39, POLR1H, SPTLC1, TUBB, GPSM3, ZG16B, SCGN, NRXN3, PHRF1, PRL, TAP1, KIF22, FKBPL, IRF4, TIGD7, PANK4, HNF1A, SLMAP, PPP1R11, RAB11B, PAPOLA, TUFM, HMBS, ZGPAT, PLOD1, HLA-DQA2, RORA, PLCB2, SMC4, VPS52, RHBDD2, RPS6KB1, WDR46, MRPS31, PCSK5, SORBS1, JAK2, RXRG, NUCLEOLIN, NF1, TTYH3, ITIH2, MCCC1, FRMD6, NLGN1, TTR, SRGN, SLC17A1, CRP, HNF1B, STX4, IL18R1, TAX1BP1, VASP, SLAMF1, TMED10, LDLRAP1, SETD1A, IL3, SKAP1, RER1, TAPBP, SP100, RAC2, KLHL13, PLCB3, SCGB1D1, RNF213, PPT1, STAT4, LLGL1, KIF11, SETD7, ERCC2, STK25, NAMPT, COL4A2, PDPK1, MMP14, TLX1, MTAP, S100A13, NEK4, KCTD10, USP21, PMEL, LCAT, TKT, IPO5, NAALADL2, PRRC1, MOV10L1, HLA-DPA1, DSG4, THBS3, NUP54, VAMP8, PROC, PBX2, FBXO6, HLA-DMB, SOX10, STMN1, MRPS30, RAB4A, ZBTB4, YKT6, PMM1, NDUFS2, UNC45A, HLA-DMA, GTF2H1, SFXN3, OXA1L, PRDX2, NBPF3, MCM8, LIN7B, MPST, PDE2A, LYPLA2, HLA-DRB1, ST7, POLR2H, SLC6A3, PEX10, MACO1, SLC39A11, PDE7B, PICK1, TAF4, THRB, HLA-DRB5, PZP, RAD50, SLC39A7, SFMBT1, NSF, RYR3, NELFE, KCNH2, S100A16, TMEM63B, GLS2, TCIRG1, ISLR, NR2C2AP, UTP23, NIPSNAP1, RAPGEF4, PHF1, PDE3A, SH2D3C, RAB3A, WWOX, ZFP36L1, PPP1R10, TMEM216, NPLOC4, PRKCD, RPS25, SPINT2, MLANA, PRNP, TNS1, RARG, NOS1AP, PODXL, PSMA5, VARS1, DDR1, TRIT1, SLC25A46, HLA-DPB1, RFTN1, LRIG1, FUZ, CR1, GGT7, LAMB2, NR3C2, SIPA1L1, SENP3, ZNF589, NAT2, SHTN1, PKP3, GSTM5, WWC1, MASP1, PSRC1, NDUFA13, TRIB1, PDE4D, NCR3, PPP6R3, SLC25A16, TNF, PPP3R1, PKNOX1, UGT1A9, OPTN, P4HA2, UCK2, NFS1, TARS1, VPS72, SEL1L3, PHOSPHO1, OTUB1, PAPOLG, TIAL1, ZDHHC11, HMGN1, IL23R, NT5C1A, KDM2B, TFF1, VRK2, LRP2, NXF1, SYT6, TNFRSF14, TMUB1, CCR2, LIME1, RNF111, CUBN, RNF43, TNIK, HOXD1, RPS18, SIDT2, WHR1, UBE2Q2, STARD3, SLC67A1, STX18, RBM12, MXI1, NTM, FUT8, UIMC1, LDLR, PSMB8, RBM22, SELP, SIAE, DYM, MYLIP, VAMP3, COL1A2, LRP1, CCND3, TCHP, SCARB1, HLA-DOA, MAL2, TRPS1, PPARG, SH3GL2, EHD1, TRNT1, UBE2D4, H3C4, ESYT1, CCDC183, LSM8, POU2F1, SNF8, SRR, STAT6, TNFSF11, TRIM26, LAMTOR5, RYR2, NECTIN2, HDDC3, PCIF1, ZNF384, VPS33B, PLTP, KLC3, PSMB5, SDHB, TYR, LTA, IFT27, VIM, TNFRSF13B, TRPT1, PLCB1, URM1, MDFI, RALGDS, RGS14, P2RY11, PSMD5, PARD6B, DRC5
Column: MGG3-8-e1456-s001.xlsx-Table_S4-Unnamed_8
Caption: internal control. The primer sequences used in the qRT‐PCR assay are listed in Table **S17**  Table S1‐S18  Click here for additional data file

Genes (337): TRIM39, FBXO44, TRPT1, VAV2, HLA-DQB2, UNC45A, STK11, STMN2, PLEK, SNX17, PANK3, VARS2, ST3GAL5, ESRRA, PDIA5, PNPT1, TRIP12, P2RY11, BUD23, HFE, SPRY4, PDE2A, TSEN15, SBF1, TNIK, ITSN2, HLA-DQA2, POLR2M, PRKG1, UPP2, DENND4A, PDS5B, PTPRG, MASP1, DYSF, SURF2, MAN2C1, LTB, PROCR, VPS41, POU2AF1, PNLIP, GET1, TRPC4AP, DYNC2I2, CBLC, NT5C1A, RPS6KA4, UGT1A9, RBM39, HLA-DRB1, TNPO2, SLC22A12, MAD1L1, WDR7, TNFSF14, TOMM40, MMP14, MDM4, MAP3K1, UBE2Z, SNRPD3, TACC3, STXBP1, GGT7, PCSK9, SHANK1, PPARG, SULT1A1, IRF4, FBLN2, STX1B, GPLD1, TGOLN2, HHEX, ZNF281, RAB3IL1, LTA, NUP160, MACO1, RBM7, HLA-DRB5, IRF7, TRIM26, HNF1A, SCN5A, RNF213, SYN2, IFIT2, TNFRSF14, TAF1B, NMD3, LLGL1, IKBKE, ZBTB46, THUMPD1, SH3GL2, HLA-DMB, TIMM23, UBE2W, LGALS1, MMP9, PLTP, HLA-F, RGL1, PSMB8, PDE9A, HOXD9, SOX5, NME7, LRIG1, SDF4, PRR3, QSOX2, NDUFS2, NNT, PPOX, SHTN1, SH3GL3, PMM1, TMEM150A, TF, RAB11A, ST7, SPTAN1, SYMPK, LARP4, RARG, PRKN, SLC25A16, RYR3, RPS6KB1, PFKFB2, GTF2H4, TAP2, GNAI3, PDE3A, UTP23, NDUFA13, SPTLC1, R3HDM2, ZC3H7A, PVR, PRDX5, PYGM, SLC39A7, TCF7L2, GLS2, MET, TRMT112, RPS18, WHR1, LIN7B, ERAP1, YKT6, STARD9, HLA-DPB1, WFS1, PDE4B, KLRF1, POR, RANBP2, PDE4D, KLC3, MIER1, PMEL, PM20D1, PARK7, TRPS1, WWOX, NOP2, TRNT1, SLTM, TCEA2, HLA-DQB1, SOX8, CR2, PTPMT1, TPST2, SCAMP3, PIGU, HLA-G, SNX16, SOCS6, PROC, MTCH1, SORBS1, SFPQ, ZDHHC11, NXPH2, TNFAIP3, SDHB, IL2RA, CDKN1C, VPS39, SLC38A10, YLPM1, VARS1, PPAN-P2RY11, IDS, SGPL1, RBM12, MCAM, TAPBP, ICAM4, RING1, LPCAT1, SLIT3, CR1, TMEM63B, ZBTB38, TFF1, PHRF1, TERT, GSS, WDR46, CCR5, PPCDC, PICK1, PYCARD, LPP, NCF2, PKN2, NAALADL2, TOMM40L, RAB37, VPS52, IRAG1, RIOK3, RELB, ZIC1, RFXANK, VPS26A, TIMMDC1, PABPC4, PEX1, USP39, RNF41, NBN, TTLL12, PACSIN3, PTPN22, PRF1, PBX2, SDK2, YIPF3, PRRC2A, SYNRG, RAB3GAP1, TGFBR3, SKIC2, TCTN1, RNASET2, SHC1, CTSK, PON1, PSMB9, ZGPAT, HLA-DOA, PLCE1, POU2F1, SPRY2, NFS1, EXOC3, TLX1, SAE1, PDE7B, HLA-DOB, SIDT2, NOTCH4, LMO4, OGDH, MICALL2, MAPK12, PTPRK, MRPL43, RAB14, SCARB1, COL4A1, UIMC1, NBL1, ZKSCAN4, TNS1, PPT2, VPS13D, VPS11, VKORC1, SCGB2A1, PHOSPHO1, TMEM216, THTPA, KCNQ1, SIAE, STAT6, RXRA, MCAT, KLHL20, HLA-DPA1, SAR1A, TNF, SKI, TMEM25, PLEKHF2, IRF8, HSD17B6, TCHP, UCK2, NOS1AP, TAB1, TMED9, TNFRSF11B, RAI14, NRXN2, RARB, TSSC4, SNTB2, IL2RB, TAP1, KNG1, ZMYND11, PLCB3, SUN2, POU5F1, SNCA, VCAN, VIM, TMUB1, RIC8A, PPA1, RXRG, NLGN2, NECTIN2, RNF5, IL18RAP, SLC67A1, HLA-DRA, GSTM5
Column: MGG3-8-e1456-s001.xlsx-Table_S4-Unnamed_9
Caption: internal control. The primer sequences used in the qRT‐PCR assay are listed in Table **S17**  Table S1‐S18  Click here for additional data file

Genes (267): RPL3, SOCS2, CEP43, VARS1, CEBPE, PCYOX1, SMPD2, TMEM216, SGCG, KIF13A, SOX5, RAPSN, LIN7B, PARD3, TAPBP, PRRC2A, THRB, PRDX2, USP33, HLA-E, TNRC6B, RFXANK, TSEN15, PABPC4, PPOX, PVR, SLC16A13, SGPL1, SLC1A1, ZBTB38, CCR9, PDE4D, WHR1, PMPCA, RETSAT, HLA-DQB1, SIAE, RBM22, TNFRSF14, HLA-DPB1, INS, MYZAP, RERE, PYCARD, MGAT3, POLR2F, TAF1B, SPTLC1, TPD52L2, NUP153, SARDH, TRIP11, SLC6A3, FARP2, PANK4, RHOH, PON1, NFS1, STXBP5, LDLR, LARP6, NECTIN2, TARDBP, MTAP, UBE2L3, NT5M, GSS, TIMP2, RABGAP1L, RXRA, PDLIM4, SLC25A16, NAALADL2, PSMB8, RANBP2, MKLN1, UBE2Z, STAT4, RPL13A, P2RX4, ST7, SLC25A46, SDHC, LAT, LOXL2, EPAS1, PTMA, DYNC2I2, SULT1A1, VPS41, RORA, FNDC3A, TNF, RIOK3, TIMM23, SDHB, TRIM2, IL7R, TUBB3, NCR3, SF1, UBE2C, TP53I3, SPTAN1, SYNGAP1, RASGRP1, IFIT3, PSMD6, PSMB9, CR2, ITGAM, TAP1, SULT1A2, IRF4, HLA-C, POLR2H, SPNS1, SCFD2, SAA2, FBLN2, ENTR1, HLA-DPA1, PDE4B, RAB3GAP1, SYVN1, SMARCD3, RIN3, RXRB, PSMA5, COL4A2, POLA2, VPS52, GCOM1, NFATC3, THADA, LMO4, UBE2D1, KCNQ2, RAC2, PLXNA2, MYBPC3, SEC16A, THOC5, P2RY11, PBX1, HLA-DOB, KDM2B, PICK1, SLBP, PNLIP, PLXNA1, LAMA5, RAPGEF5, TST, LIPC, HLA-DRB5, RTEL1, RGL4, IPMK, THTPA, TOP2B, WFS1, POLR1A, IRF7, NR2E1, PPP3R1, HLA-DQA1, PZP, PXK, HLA-F, RPS26, LYPLA2, MGST3, TAP2, RPS18, RPL37, PICALM, ZNF512B, ZPR1, IPO5, POLR1C, PBLD, ZNF281, RHPN1, TBC1D10A, MAPK3, TRPT1, IL1R2, VPS8, STAT6, RPLP1, PROCR, RAB24, POLH, HLA-G, SIDT2, POLR2M, STARD3, GLS2, SPTBN2, IL6R, TMEM63B, UBAP2L, SLC39A11, HLA-DRA, PBX2, POU2F1, MRPS24, PRKAR2B, SH2B3, GPX3, POLR1H, PHF21A, TGOLN2, UBASH3A, NRXN2, LTB, TAX1BP1, PDE9A, PDHX, SORL1, TIAL1, SELL, PTPN22, NXPH2, PCSK9, TF, CKM, NOS1AP, STX4, SIRT3, SCN5A, HLA-DRB1, SHANK1, RER1, PRPF6, VAMP5, YPEL5, IL15RA, PPAN, TGFBR3, PDLIM5, SLC23A2, TOPBP1, TTYH3, PKLR, LAP3, TLE4, TMED9, SEPHS1, RBM7, KMT2A, TNFSF11, SYN2, EIF3B, ZC3H7A, UBE2V2, GNAT2, STMN1, SIK3, SURF2, TCEA2, NFE2, USP34, RAD50, SHC1, SLC25A20
Column: MGG3-8-e1456-s001.xlsx-Table_S4-Unnamed_10
Caption: internal control. The primer sequences used in the qRT‐PCR assay are listed in Table **S17**  Table S1‐S18  Click here for additional data file

Genes (207): PNPT1, NFS1, PRDX5, GPX3, LARP4B, H1-2, HLA-DRB5, HLA-DQA1, NFIA, SURF2, HLA-DRA, RTEL1, SH3BP5, SULT1A1, RELB, STMN2, UBE2L3, NAALADL2, POLR2M, ITGA8, NELFE, LEPR, RAB24, ITSN2, TUBB, RASSF2, PDLIM7, TES, IL2RA, SIAE, ZNF281, PLLP, SMPD2, RRP1B, TRIP10, TACC3, SYNGAP1, MTAP, TCP1, SLBP, PSMD3, WFS1, VPS52, RPS11, TF, GDI2, PON1, PPT2, TCEA2, TMOD2, F12, P4HA2, UBE2C, RPS18, SLC38A10, IRS1, TSFM, PSMB9, NOC3L, ICAM1, GPSM1, PSMB8, PDE9A, RBM12, RHOH, LTBR, PCSK9, TAPBP, SULT1A2, PCYOX1, SLC36A1, INS, PNKD, TOPBP1, HLA-DRB1, TRIM26, LCAT, TRIM38, WDR6, MACO1, STARD9, GRHPR, TIGD7, SCN5A, SEC23IP, TMEM25, ZNF195, PHOSPHO1, TAP1, HMG20A, PROX1, TREML2, VPS13D, HLA-DQB2, LIMS1, RHPN2, IRF7, NEK4, YWHAQ, R3HDM2, USP21, USP39, RAB5B, PVR, TAP2, PARD6B, NXPH2, MTCH2, TMUB1, CYP1A1, PMPCA, LRP2, TNF, CRP, TPD52L2, PBX2, SLC25A46, ERGIC3, TTYH3, MRPL18, SLC33A1, ZBTB4, LPP, ZBTB16, ZDHHC11, NRXN3, THOC5, SPTLC1, LLGL1, SLC25A16, TYK2, RIN3, SH2B3, PPCDC, RPS25, SCGB1D2, SLC4A7, PRAM1, SH3GL3, SF3A1, MYSM1, WHR1, PLA2G2A, SEMG1, RBCK1, SLAMF1, SOD2, PLA2G12A, HLA-DQA2, IL1RAP, SDHC, VARS2, TRPT1, SNCA, PLEKHF2, ITIH2, USP49, RNH1, RERE, VPS72, GDA, MAEA, POLD2, SLC22A2, PYGM, TSHR, RBFOX1, TMEM216, WWOX, SKIC2, PIGC, OLFM1, ZNF346, UIMC1, ST7, HLA-DPB1, RANBP9, IGF2, ZNF280B, SLC35B2, PDE3A, SCGN, USHBP1, ST3GAL5, TOMM40, MMP14, SPTBN2, SCARB1, HLA-DMA, MYO1A, SNTB2, STAT4, RAD54B, ZP3, THBS3, POLA2, CD68, SMG5, VARS1, SCAMP3, PPIL2, CREB5, SORL1, NMUR2, TRMT112, SERPINH1, SH3GL2
Column: MGG3-8-e1456-s001.xlsx-Table_S4-Unnamed_11
Caption: internal control. The primer sequences used in the qRT‐PCR assay are listed in Table **S17**  Table S1‐S18  Click here for additional data file

Genes (160): VASP, STXBP1, UQCRQ, NOS1AP, NECTIN2, PTPN22, THADA, INS, UNC13B, TOMM40, HLA-DRB1, VCAN, WDR7, UBE3C, ZC3H7A, PARP9, SCARB1, SLC1A1, RPL13, VAV2, CSF2RB, TNIP1, ROMO1, TYR, SCGB2A2, SGCD, LIN7B, TRIM10, SLC33A1, TACC1, NPC1, MCAM, GSS, TAP1, OXA1L, IL2RB, GRHPR, ZNF512B, MRPL20, MAN2C1, POU2AF1, RTEL1, KNG1, SCN5A, HLA-DRB5, PRKCA, TERT, NOD2, HLA-DQB1, PNPT1, SELP, SENP3, PDE6D, PBX2, STAT4, IL18R1, MLANA, RELB, WDR6, TAB1, TIGD7, SNRPD3, TF, SUCLG2, PPT1, MACO1, SULT1A2, RASGRP2, PMEL, RFC3, SFXN3, POLR1H, SH2B3, RAB11A, MANBA, ZIC1, PDE4D, TRMT112, VPS72, PKLR, PSMB9, HLA-DQA1, NEK4, HLA-DQA2, STX4, MAVS, NR3C2, PSME4, RHPN2, CLEC2D, SULT1A1, RIOK3, FCER1A, TGOLN2, TEAD2, MMP9, GRIN2B, STAR, SH3GL2, IL23R, SRPRA, PLG, PPP1R9A, H2AC4, ILKAP, SF1, IL4R, THBS3, PTGFRN, RNF5, TP63, SVIL, TLE4, SLC6A3, YKT6, TBX3, TTYH3, SMPD2, MOG, DRC5, POU5F1, PSMB8, S100A7, VPS37C, PROCR, TACC3, RAB3GAP1, RIN3, ICAM4, SLTM, ZBTB17, NFS1, SPTLC1, KRR1, MTAP, RPL3, TFAP2A, RASSF5, PPCDC, TTC28, PLXNA2, TNFAIP3, NME7, RBM12, HLA-DMB, SYNRG, MEF2C, OXCT2, PLTP, VWA1, TAP2, SALL4, SMC4, VARS1, RMI2, TNFRSF14, PLXNA1, ST7, VPS52, PPAN-P2RY11
Column: MGG3-8-e1456-s001.xlsx-Table_S4-Unnamed_12
Caption: internal control. The primer sequences used in the qRT‐PCR assay are listed in Table **S17**  Table S1‐S18  Click here for additional data file

Paper: PMC7549611 (part 6 of 7)
